Gene lists read by software from the paper's tables and supplementary files (Rummagene). Names were converted to human gene symbols, whatever the organism studied; row order is not kept.

Genes (40): ACTN1, ALDH1A1, ARG1, ARPC2, CAPN1, CAT, CDC42, CDH17, CDK5, CMPK1, COL1A1, COL1A2, DIAPH1, DSC1, EZR, FLNB, GRN, IDH1, IQGAP1, JUP, LGALS3, LRRC59, MYH9, PFN1, PPP1CC, PPP5C, PZP, RCC2, S100A7, SEPTIN11, SEPTIN7, SERPINB1, SERPINB3, SPTAN1, TLN1, TUBA1C, TUBA4A, TUBB, TUBB4B, UGDH
Column: 13046_2024_2956_MOESM3_ESM.pdf-0-Control_IP

Genes (15): ARG1, CAT, CDH17, DERA, DSC1, DYNLT1, HRG, INF2, JUP, KIF2A, KIFC1, LGALS1, LRRC59, PIP, SERPINB3
Column: 13046_2024_2956_MOESM3_ESM.pdf-1-Control_IP

Genes (45): ACTN1, ACTR2, AMZ2, ARHGDIA, CD44, CDC42, CDH17, CDK1, CFL1, CLIP1, CTNNA1, CTNND1, DIAPH1, DRG1, DYNC1H1, EML4, EPCAM, EZR, FLII, FLNB, IQGAP2, ITGB1, ITGB4, JUP, KIF11, KIF5B, LANCL1, LGALS3, MAP4, MARCKS, MYH14, MYO1E, PALLD, PPP1CA, SPTAN1, STRN4, TAGLN2, THBS2, TLN1, TUBA1C, TUBA4A, TUBB4B, TUBB6, TWF1, VCL
Column: 13046_2024_2956_MOESM3_ESM.pdf-2-Unnamed_1

Genes (7): ACTN1, CDH17, DYNLT1, JUP, KIF2A, KIFC1, LGALS1
Column: 13046_2024_2956_MOESM3_ESM.pdf-2-RKO

Genes (25): ACTN1, CDC42, CDH17, CDK5, CFL1, CTNND1, DIAPH1, DYNC1H1, EPCAM, EZR, FLNB, IQGAP1, JUP, KIF5B, LGALS3, MYH9, PPP1CC, SPTAN1, STRN4, TAGLN2, TLN1, TUBA1C, TUBA4A, TUBB, TUBB4B
Column: 13046_2024_2956_MOESM3_ESM.pdf-2-HT-29

Genes (33): AHNAK, ARHGEF2, ARPC2, CAPN2, CAPZB, CARMIL1, CDC42BPB, CTNNB1, CYFIP1, DNM2, FERMT1, HACD3, INF2, ITGA6, KLC1, MARCKSL1, NCKAP1, PFN1, PLCB3, PPP1R12A, PPP6C, PPP6R3, PTPN23, RASA1, RCC2, ROCK2, SDC1, SEPTIN11, SEPTIN7, SEPTIN9, SERPINB1, STK10, WNK2
Column: 13046_2024_2956_MOESM3_ESM.pdf-3-HT-29

Genes (5): INF2, LRRC59, PFN1, SEPTIN7, SERPINB3
Column: 13046_2024_2956_MOESM3_ESM.pdf-3-Unnamed_0

Genes (12): ARHGEF2, ARPC2, CAPN1, CAPZB, INF2, LRRC59, PFN1, RCC2, SEPTIN11, SEPTIN7, SEPTIN9, SERPINB1
Column: 13046_2024_2956_MOESM3_ESM.pdf-3-Unnamed_1

Paper: PMC10807196
